Paper: PMC3554594
Gene lists read by software from the paper's tables and supplementary files (Rummagene). Names were converted to human gene symbols, whatever the organism studied; row order is not kept.

Column: 2041-1480-3-10.nxml--Gene_locus
Caption: The prevalence of T**2**  Examples of gene loci associated with T2DM, Hypothyroidism and related traitsPPARGKCNJ11TCF7L2SLC30A8FTOFOXE1PTPN22VAV3
Genes (8): FOXE1 FTO KCNJ11 PPARG PTPN22 SLC30A8 TCF7L2 VAV3
